Paper: PMC6627837
Source: Rummagene, which extracts columns of genes from supplementary tables. Genes are given as human symbols even where the study used another organism, and not in the table's order.

Column: cells-08-00598.nxml--Enzymes
Caption: HIF-α subunit stability, there are other O2-independent mechanisms that modulate their stability (Figure 7) (**Table 2**)  E3 ligases and DUBs affecting the oxygen-independent regulation of HIFs and their involvement in cancerUb E3 LigasesRACK1CHIPMDM2Fbw7HAFTRAF6Cullin 5-containingKLEIP-containingBRCA1Pellino3DUBsUSP7USP19USP28USP52OTUD7B
Genes (10): BRCA1, MDM2, OTUD7B, PAN2, RACK1, STUB1, TRAF6, USP19, USP28, USP7
